Paper: PMC9648809
Source: Rummagene, which extracts columns of genes from supplementary tables. Genes are given as human symbols even where the study used another organism, and not in the table's order.

Column: aging-14-204300-s003.xlsx-Annotation-Unnamed_1
Caption: of calcium ion transport (Figure 1C). The full gene list can be found in **Supplementary Table 3**
Genes (837): FILIP1 CDH11 ANOS1 NAALADL1 SLITRK5 LRRC34 JCAD PCDHA1 BRICD5 SLC16A4 DNAJC28 PCDHGA11 RNASEL TNF WAS GAB2 CFAP144 EMB TSPO2 ZEB2 CMKLR1 TP53I11 SCUBE1 MPZL2 CCDC18 NHSL1 BEX1 PLPPR5 SLC6A7 TBX18 FEZ1 KLHDC7B ZNF487 MIA2 CHN1 CCNJ PLCXD2 CASP10 HECW2 SRSF12 TM4SF18 FAT4 ORC1 TCP10L DYNLRB2 TCF19 SCN3A F2R TMEM117 TMEM72 SLN ZNF311 TCEAL7 LUM ZNF860 VSIR EPOR AQP5 DNAH7 ANO8 ANKRD34B DCAF12L1 IL16 HHEX RAB26 MAGI2 TMEM255A PTGDS ABAT RIN3 ITGA11 PCOLCE2 COL20A1 CCDC30 CARD6 ZFP3 PDZD2 SPINK5 ICOSLG CLDN10 SLC14A1 CRNN RPS4Y1 ANKEF1 DEPDC7 POU3F3 JAM3 DNAAF10 ZNF138 AUNIP ZDHHC15 ZNF681 PLXDC2 SPC24 LSMEM1 CENPI MAP3K7CL MGAT4A DACT1 CRH MX1 ARL9 MUCL1 SULF1 ALG10 TICRR MOGAT2 IFNLR1 ZNF543 ZNF528 ETV2 CHST1 USP17L10 ZNF354B POM121C HOXD8 ENPP2 HCRT FAM163B SLC27A3 C3orf18 RARB COL12A1 ADAMTS6 SH3GL3 HLA-DOA ZNF385B CDHR1 PLAAT5 AREG LCE1E PREX2 ZNF439 HSPBAP1 COL9A3 ST14 PALM3 MAMLD1 NTNG2 ANKMY1 PAIP2B KCNT2 GREM1 SHISAL1 FMN1 SV2A KIAA0408 PRTG LRRIQ1 CSPG5 FGFR3 SERPINB7 ACSM2B RND1 SLC13A5 KCNH1 ZNF594 PLEKHA8 TMEM171 ZNF385D TSLP CFAP69 LCE3E SPEF2 TAL1 RFXAP IL17RB TNFRSF18 TMEM255B HVCN1 RALYL KIR2DL1 KLHL14 IL2RA CEACAM16 DKK1 TGM1 UCN2 ZFHX2 SUCNR1 ALAS2 DEPDC4 SAMD9 L3MBTL3 SLC29A4 GABPB2 C1orf115 MND1 ULBP3 H1-1 COLEC10 LNX1 RDM1 SLC25A21 ZNF222 DUSP9 CYS1 EYA2 IL6R RIPPLY1 SGPP2 NLGN1 KLF4 ZNF30 KL SNAI1 TONSL C4A SLC27A2 NCMAP COLEC12 ITGA7 ZNF567 RSKR ART3 CHRNA2 UFSP1 DDTL B4GALNT4 SCIN STEEP1 ZDHHC1 SYCP2 C2orf72 ERV3-1 CCDC149 CA11 CDH3 BST2 CALML4 NUDT13 GABRE ZNF215 TMEM233 SLFN11 CPT1A ZNF230 APOLD1 TNNT3 CTSS SPTB SPX ZBED8 ANK1 ACSM5 FAM169A STON1 IRX1 FBN2 E2F1 SPTSSB IGDCC4 MSLN SLC43A1 TNFRSF10C KIF24 KIF14 ZGRF1 CFAP70 HYAL3 EFHC2 MTCP1 SYT8 ACSM2A CDHR5 PLEKHH1 BCL9 KIF20B GPR87 ARHGAP42 SWT1 ZNF551 C5 MCF2L ENTPD3 GPRASP1 FAM89A FANCM NKAIN4 RAPGEFL1 CYP2S1 RIPOR2 LEF1 AXIN2 PDZK1 PAQR5 SLC17A7 RAB17 KHDC1 MESP1 WNT10A ACYP2 SAMD5 NUDT11 PDP2 HROB EDNRA GNB4 NRGN PKD2L2 NODAL GLDC MEIS2 GALM TRAIP CABCOCO1 KHK INSR GPR162 MEX3B VWA5B2 PRRG4 PNPLA3 APAF1 SLC38A11 BCO2 ZNF493 NPR3 VMAC DGKE ASS1 DAGLA L3MBTL1 CREB3L3 N4BP2 NBEA AK8 LOC391322 CRPPA SOX11 SLC17A1 OBSCN AQP8 SEMA3A IPCEF1 CLIC3 DCLK2 TSGA10IP GATA4 NMU ODAPH GNG4 EXPH5 NPY5R STAT5A ALG10B MUC4 SLFN5 CLCN5 GPR153 NRK CSKMT GLIS1 PABPC5 TSPAN2 ROPN1L NCCRP1 NOSTRIN CNTFR GNG7 MOB3B HCFC2 CEP97 SHISA7 HCST GPC2 EVPL PTHLH C8orf34 ZNF214 NAP1L3 AKR1E2 FMNL3 ZFY ZNF501 LCP1 GPRASP3 KCTD15 CFAP418 TNK1 RHEX UGT2A3 NIPAL1 AIF1 SLC10A7 TLR1 KCNE3 AADAT WIPF1 ISG20 PLA2G2A NT5M PWWP3B ABCA10 TMA16 DEPDC5 MAGOHB C1orf54 ZP1 SLIT3 RSPH9 TDRKH ADA2 ELMO3 ALDH8A1 VEPH1 PDCD1 OTOF PCDH11X ZNF625 KLC4 PDE11A ZNF687 SYCE3 ADPRH ADM5 LRATD1 HOXD3 CYTL1 NLGN4Y NRCAM SPEM1 HAVCR1 ZSCAN1 MOCOS MGAT3 KIAA1549L DKKL1 UGT1A1 PLCD3 ADRA1B EPHA7 COL14A1 CD1D SNCAIP MICU3 GUCY2D FBXO43 BEST4 FBXL7 PPARGC1A OAS1 C3orf62 MREG KLF8 KLHL38 WDR62 KRT84 ZNF420 PF4 CGB1 ADCY2 PDCD1LG2 ATAD5 THY1 ZNF738 PKDCC NR3C2 SLC25A27 CACNA1A FAM111B NYNRIN SLC2A9 TEX15 BRIP1 RANBP17 EREG DAPP1 CCNE2 IZUMO4 RBM14 ABO JPH1 PACSIN1 RGL3 MNMIP1 DDI2 SCG5 RFLNA NUTM2A COX7A1 FUT9 ENPP3 IRX2 CACNG1 SIX1 KCNS1 PPFIA4 SLC2A12 PARD3B PPFIA3 LIN7A FLVCR1 SPACA6 CRYM SLC25A52 RAB3IL1 KRT7 FCGBP IGK MOG KCTD16 AGT RABGEF1 COL6A3 IL11 GRM1 CENPP CD79B DNM3 CD200 GALNT18 KLHL35 GK LSAMP DCN NEFH ZNF607 ZNF879 RASL11A ATL1 SPRR2F HOXD9 TULP1 CFAP221 ZG16 RASAL3 NEB ERCC6L ERICH5 KRTAP10-4 DNA2 HCLS1 IGSF9 CA3 LAT UNC5CL ARC NBPF3 RASL12 MTBP CLSTN2 C16orf90 PLA1A CPVL CEP162 GAS1 KIRREL3 GPR151 ITGA1 REM2 PPFIA2 ARHGEF39 TNRC6C ERVMER34-1 ENPP7 NUP62CL SPC25 SLC49A3 HASPIN RNF175 FOXE1 NSUN7 PRAME SMIM10 KCNS3 ITGA4 ZNF549 ALOX5AP TENT5B TMEM88 ITPRIPL1 RGL4 RTN4RL1 FAM110C FAM174B SYK AIFM3 ZNF572 SBSPON ZNF345 TRERF1 LRRK1 DZIP1L COCH SGO1 AK7 ZNF436 ZNF367 SLC1A7 C1QL3 IGF2BP3 VSTM4 GLYATL2 GJB1 CDO1 ADAM28 HSFX1 KCNK5 TET1 TRAF1 SPNS3 LTBP1 P2RY6 ERBB3 ZNF347 LCAT ZNF165 SPRR1A CCL28 ZNF682 CNKSR1 CD180 MFSD2A GRAMD1C P2RX2 ULK4 CHRM3 COL4A4 MORN1 CAPS2 DSCAML1 CFAP251 LMNB1 IGFBP2 PTTG2 FANCB LIN9 CRISPLD1 C6orf47 TOX3 TMSB4Y PLXNC1 HOXD1 RDH12 ARHGAP28 SPSB1 CNIH3 MYO15A CBX2 BMPR1B EID3 DEFB1 HLA-DMA IQGAP3 ANKRD45 SERPINB9 GRIA3 CKAP2L ZFP37 CXCL14 ZMYND12 PLSCR4 CILK1 PACRG EFHD1 VSTM2L P2RX5 ZNF415 LRMDA COL1A2 LIPC PLEKHA6 MYO18A NR1H4 GZMH TESMIN TLL1 MAP6D1 EXO1 PRKAR2B ZFP14 DRC3 ZNF548 ZNF497 SLC23A1 KMO RAD54L FREM2 LAMA1 LTB4R SLC1A2 ZFP30 RGS6 RCN3 ZNF816 AGAP9 OR8U9 ZFP28 DMD TRIM17 PDGFD KDM5D H1-3 OLFM1 CLCN4 RBP1 HAUS5 FGFR2 UTY CCDC183 CEP57L1 FNDC11 SLC22A7 TMEM240 SLFN13 TDRD9 SORCS3 DDX3Y LPCAT2 FABP3 KRT40 STIMATE FOXQ1 ATRNL1 DNAJC12 ARL5B SLC16A8 CLSPN OLFML3 DEPTOR SYT14 CNR1 OR51B2 ACOX2 RNF157 ODF2L DMRTA1 KIF7 FXYD4 SERPINF2 USP9Y CFAP184 PLEKHA7 HLF ZNF546 DIRAS2 WNK3 ZNF469 CTAG2 CCDC13 RCOR2 E2F8 ZBTB9 LRRK2 MAP4K2 ZNF711 STOX2 KCNMB4 PPIL6 OLFML2A MARCHF3 DBF4B PTGS1 DPY19L3 RPP25 CLDN23 BRCA2 FAHD2B LAYN B3GALT4 FCRL6 PELI2 ZNF135 DNASE1 PKD2L1 FRMD3 MARVELD2 IYD ZSWIM3 KLK7 BTBD16 DNAH14 HOXD4 RP1 CCDC169 C9orf50 CFAP20DC CLTRN ZNF257 FAM171A2 SAMD14 EFCAB7 PLGLB2 ZSCAN5B TINAG TMEM163 RNF144A SLURP1 PAPPA GAL ISLR2 KLRG1 TBC1D32 CCDC88C PIWIL4 HGD SMAD9 FRAS1 C12orf56 SLC17A4 HPSE RSPH14 TLR2 CALML3 ZNF790 LRCH2 PPP1R1C ACTRT2 CPT1C LRRN2 CDON SLC16A10 CDHR3 SLC8A1 ZNF506 EGR3 RNF183 CLGN SLC34A2 PRH1 NPAS2 CDH9 VGLL1 RYR3 PMCH TESC TENM3 TM6SF1 SPACDR CFAP90 PKHD1 ZNF577 MAML3 FGF1 ZSWIM5 ZNF81

Column: aging-14-204300-s003.xlsx-Annotation-Unnamed_9
Caption: of calcium ion transport (Figure 1C). The full gene list can be found in **Supplementary Table 3**
Genes (842): FRAS1 GPRASP1 ACYP2 FUT9 FGF1 SPX ZNF594 ZMYND12 CFAP144 FRMD3 SLC27A3 SLC10A7 NBPF9 CDHR3 MORN1 C5 CD79B PDZD2 KLF8 BRINP1 HOXD4 ZNF345 CFAP184 PPFIA3 NMU RDM1 PAIP2B CCDC18 ZNF681 KHK PARD3B PCDH11X FMN1 VEPH1 SERPINF2 HASPIN RNF183 LMNB1 CLCN5 HOXD8 GLYATL2 MTCP1 TCF19 SGPP2 ADPRH ZSWIM3 SHISA7 SPC25 TEX15 FAHD2B GPRASP3 TOX3 DBF4B CD200 TDRKH ITGA7 SCN3A SLC25A52 ETV2 CYTL1 ARHGAP28 FAM174B NRK ITGA1 ZNF215 RSPH9 PMCH DDTL TNFRSF18 SLC2A12 NCMAP BTBD16 IPCEF1 OAS1 HECW2 CARD6 CA11 AIF1 SPTB PKHD1 SNAI1 GUCY2D CPVL IGK CDO1 IGSF9 SLC17A4 ABAT PABPC5 SULF1 DNAAF10 MESP1 USP17L10 FCRL6 SYT8 TNFRSF10C JPH1 SIX1 ZNF138 STEEP1 TDRD9 KCNS1 TRERF1 SLC6A7 AXIN2 FANCM CNR1 PLSCR4 RAB17 LAMA1 NODAL ZNF487 SLITRK5 DCN CFAP418 FNDC11 SLC29A4 RGL4 CABCOCO1 SYK IL17RB SCG5 GJB1 FAM169A BCL9 SLC25A27 CD1D SH3GL3 CCDC30 DNM3 PRKAR2B SYCE3 ZNF687 RBP1 ZDHHC1 ZNF165 ZNF860 ISLR2 KCNMB4 SAMD5 NRGN PAPPA CYS1 CBX2 RNASEL KCNK5 RCOR2 RAD54L SPINK5 KRT7 RCN3 OBSCN EMB KRTAP10-4 HLA-DOA COLEC12 CCDC149 RARB ZNF415 KLHL38 ULBP3 KMO ZNF738 PDP2 ZNF572 LRRC34 STON1 HCFC2 VSTM4 GRM1 AGT MPZL2 HYAL3 DEPDC4 MREG DKKL1 TP53I11 SWT1 LUM OLFML2A IGF2BP3 NCCRP1 RAPGEFL1 PPIL6 ELMO3 TET1 CEP97 POM121C ERBB3 LOC391322 RP1 ANOS1 ALG10B PCOLCE2 NR1H4 N4BP2 C1orf54 ZNF625 CHRM3 KLC4 NBPF3 EID3 NEB PTHLH CPT1A OR8U9 LPCAT2 MAP4K2 RASAL3 AADAT C1QL3 GK DIRAS2 POU3F3 PRAME TENM3 ARL9 GPC2 TRAIP P2RX5 BRCA2 NUDT13 CA3 TNNT3 TMEM72 SPEM1 ZNF439 ZNF214 RFLNA C8orf34 CTAG2 DGKE KLHDC7B GZMH EFCAB7 MAMLD1 PF4 ZNF493 CFAP221 CFAP70 LCE1E CCNJ ZNF135 DCAF12L1 PDCD1 ITGA11 NYNRIN TONSL SEMA3A SPNS3 PRRG4 TLR2 C3orf18 HROB REXO5 NPAS2 BST2 LSMEM1 FAM163B VMAC LTBP1 ZSCAN1 WNT10A CHRNA2 DNASE1 ARHGAP42 NSUN7 CHST1 RSKR DZIP1L SLC16A8 AKR1E2 P2RX2 FAT4 CD180 RPS4Y1 GAL CENPP SLC23A1 KCNE3 PLAAT5 ST14 TNF HOXD1 TSPAN2 PTGS1 TESMIN TMEM163 HCLS1 GALNT18 SLURP1 SV2A VSTM2L ERCC6L MAP3K7CL CDON IGFBP2 IFNLR1 ROPN1L SLFN5 SAMD14 LEF1 DNA2 IYD ORC1 CKAP2L DSCAML1 SMIM10 RND1 ARL5B MUC4 CRPPA MAP6D1 MND1 KIAA1549L LRMDA ODF2L ZG16 TGM1 EDNRA MFSD2A PLCXD2 GRAMD1C SPACDR MOG SLC49A3 LCE3E SBSPON TLR1 SMAD9 SUCNR1 PELI2 PDE11A TMEM233 RAB3IL1 BCO2 ZNF420 KCTD15 CRISPLD1 TRIM17 CRYM GATA4 WDR62 GRIA3 DAPP1 IL2RA SPTSSB ACTRT2 CEACAM16 KLK7 CLGN ZNF385B NR3C2 EPOR NPY5R EFHD1 SYT14 CHN1 ZNF549 CREB3L3 SORCS3 TCEAL7 TMEM88 MGAT4A ADRA1B ZNF230 CTSS SLFN11 ANKMY1 DNAH7 PDZK1 ACSM5 MYO15A ZNF551 C12orf56 AGAP9 OR51B2 KDM5D SLC1A2 C6orf47 SLC22A7 LAYN KCNS3 CEP162 TSLP GABRE AK7 ITPRIPL1 ZNF682 TAL1 AQP5 IL16 ZNF567 DACT1 FAM110C OLFML3 C1GALT1C1L ABO CFAP90 HSFX1 FAM171A2 FREM2 HPSE NHSL1 LTB4R EYA2 CFAP69 DUSP9 EREG ODAPH BMPR1B RBM14 ATL1 PLXNC1 ZNF257 FXYD4 HSPBAP1 CLDN10 PPFIA2 ADAMTS6 MOB3B DMRTA1 EXO1 EXPH5 ULK4 RNF157 CNIH3 FBXO43 KIF24 SPEF2 TMEM255A PTTG2 DNAJC12 HAUS5 ACSM2A TCP10L CLIC3 KIF20B LAT RNF175 ZSCAN5B SCUBE1 FANCB MX1 E2F8 PWWP3B CDH11 CACNA1A COX7A1 PIWIL4 B4GALNT4 CSKMT ZNF354B KLRG1 ZNF469 ZNF543 UCN2 ADAM28 TMEM117 FILIP1 SPRR1A GREM1 CACNG1 SNCAIP ART3 ZNF577 CDHR5 FBXL7 RANBP17 ALG10 FOXQ1 PRH1 RGS6 HLA-DMA TSPO2 CLSPN SLIT3 ANO8 LRATD1 KCNH1 PAQR5 DCLK2 ZNF30 KIF7 CRNN EVPL FCGBP ENPP2 ERV3-1 F2R OLFM1 CPT1C SLC16A10 GPR153 TM6SF1 FAM111B EPHA7 CNTFR TM4SF18 ZNF81 ZNF436 RYR3 CASP10 EFHC2 ZGRF1 NUP62CL DNAJC28 CLTRN ABCA10 WAS PLA2G2A H1-1 CLSTN2 THY1 SLC13A5 C1orf115 RGL3 KRT40 CCDC88C NOSTRIN PLPPR5 PKDCC SLC34A2 NLGN4Y TNK1 ANKEF1 ATAD5 CFAP251 SPC24 HCRT COL12A1 MYO18A TLL1 MARCHF3 JAM3 HAVCR1 ZNF367 KHDC1 ACOX2 IRX1 FEZ1 ADCY2 HVCN1 LRRN2 ZNF711 ITGA4 CDH3 SERPINB9 NRCAM SLC14A1 NUTM2A HCST ENPP3 PDGFD RTN4RL1 E2F1 BEX1 IL11 ALAS2 RIN3 RIPPLY1 ZFP28 GLIS1 DDI2 GPR151 KCTD16 SPSB1 RSPH14 LIN7A CCL28 NLGN1 DEPDC7 REM2 CALML3 P2RY6 IQGAP3 ZFP30 KLHL14 UFSP1 HOXD9 SLN SLC17A7 PLEKHA8 VGLL1 TENT5B SLC17A1 CENPI C9orf50 CCDC169 ISG20 APOLD1 PRTG ZNF607 ARC SRSF12 CLCN4 LSAMP CILK1 MTBP RPP25 TICRR NKAIN4 B3GALT4 DRC3 SLFN13 ENPP7 ACSM2B SLC38A11 COLEC10 AREG ZNF311 CDH9 DMD MGAT3 ZNF385D CMKLR1 NPR3 MEX3B SLC16A4 GLDC C4A CDHR1 LNX1 UNC5CL IRX2 LRRK2 ICOSLG AIFM3 PLEKHA7 NT5M COL1A2 RDH12 KLHL35 DYNLRB2 ZSWIM5 KL L3MBTL3 PKD2L2 CCDC13 TBX18 MOGAT2 TMEM240 DNAH14 PTGDS DKK1 BRIP1 COL6A3 PPFIA4 DEPTOR ADM5 ZFP37 APAF1 ZNF501 NAALADL1 RASL11A H1-3 C2orf72 TMEM65 ATRNL1 CAPS2 CCNE2 FGFR3 CLDN23 COL9A3 C3orf62 UGT1A1 MARVELD2 STAT5A COL20A1 KIR2DL1 ALDH8A1 ZNF548 ZNF790 ADA2 SYCP2 ZNF816 DEFB1 FOXE1 MAML3 TBC1D32 SHISAL1 MOCOS PCDHGA11 SLC1A7 MNMIP1 UGT2A3 ZNF222 NAP1L3 HLF PALM3 GPR87 KIAA0408 WIPF1 RHEX RNF144A LIPC SAMD9 TMA16 TRAF1 FABP3 PLXDC2 PACRG ERVMER34-1 USP9Y GAB2 L3MBTL1 SLC2A9 SPACA6 PPP1R1C CYP2S1 IGDCC4 NEFH ANK1 EGR3 PLEKHH1 TESC RIPOR2 SCIN ZFHX2 ZNF546 ZBTB9 C16orf90 STIMATE SGO1 LIN9 CXCL14 COCH HGD KIF14 ZFP3 ERICH5 ANKRD34B IL6R HHEX GNG4 KLF4 FMNL3 ZNF528 NTNG2 ZP1 INSR PKD2L1 KIRREL3 ZBED8 PLA1A ASS1 ZDHHC15 IZUMO4 LCP1 SLC27A2 MAGI2 DPY19L3 NBEA AUNIP ZNF497 WNK3 TMSB4Y PNPLA3 FGFR2 ZFP14 GNB4 TNRC6C BRICD5 DAGLA SLC43A1 PLCD3 ZNF347 TULP1 CRH CCDC183 COL14A1 CGB1 DEPDC5 ZFY SOX11 RALYL LRRK1 PPARGC1A PLGLB2 KRT84 BEST4 MIA2 COL4A4 MSLN PACSIN1 ZNF879 GPR162 JCAD KCNT2 OTOF CALML4 ALOX5AP HOXD3 ZNF506 TSGA10IP MAGOHB ENTPD3 ANKRD45 FBN2 CNKSR1 PLEKHA6 RFXAP NIPAL1 MEIS2 PCDHA1 LRCH2 CSPG5 MCF2L RABGEF1 LRRIQ1 STOX2 CEP57L1 TMEM171 FLVCR1 PREX2 RAB26 GABPB2 ARHGEF39 FAM89A TMEM255B ZEB2 SLC8A1 VSIR VWA5B2 AQP8 MUCL1 DDX3Y CFAP20DC LCAT RASL12 SPRR2F GAS1 AK8 SERPINB7 UTY MICU3 NUDT11 PDCD1LG2 TINAG SLC25A21 GNG7 GALM
